Source: Rummagene, which extracts columns of genes from supplementary tables. Genes are given as human symbols even where the study used another organism, and not in the table's order.

Genes (10): NCAPH, BUB1, MAD2L1, AURKB, CDCA8, CDK1, PLK4, CENPF, FANCI, CCNB2
Column: ijgm-15-2575.nxml--Gene_Symbol
Caption: out 10 hub genes. The names and functions of these genes are shown in **Table 3**  Annotation (10DEG’s)BUB1CDK1CCNB2AURKBCDCA8MAD2L1PLK4CENPFFANCINCAPH

Paper: PMC8943648
